Source: Rummagene, which extracts columns of genes from supplementary tables. Genes are given as human symbols even where the study used another organism, and not in the table's order.

Genes (6): ATM, HLA-DRA, IFI30, NOP58, PSMA5, RASGRP1
Column: thoraxjnl-2021-218563supp001.pdf-10-Cluster_2

Paper: PMC9643664
